Source: Rummagene, which extracts columns of genes from supplementary tables. Genes are given as human symbols even where the study used another organism, and not in the table's order.

Genes (11): SLC2A9 ERG SERPINB1 DRD5 HK2 BAALC GHSR FER1L6 GPC5 AKNA CDKAL1
Column: Table1.DOCX-3-Genes
Caption: Click here for additional data file

Genes (16): NRG3 PTPRM SSUH2 SNCA SRGAP3 EOGT BUD13 TAFA4 RAD18 CNTN4 DST ACSS3 KAZN SUSD1 TAFA1 SIK3
Column: Table1.DOCX-5-Landrace_5
Caption: Click here for additional data file

Genes (62): GPAM GPATCH1 TARS3 MDGA2 SLC25A15 RGS8 CAB39 PHACTR2 WNT2 BCL2A1 SLIT2 HS3ST3A1 B3GALNT2 LIMCH1 MAP7 RABEP1 KAT2B CELSR1 USP18 ENTREP2 TM6SF1 DCHS2 TTLL5 CDKAL1 CACHD1 NKAIN3 THRB DGKI PRKCA B4GALNT1 PACRGL ARAP2 FNDC1 INSC CEP112 FZD7 TUSC3 TRABD2B ZSCAN30 PITPNM3 SCN9A FSTL4 SLCO6A1 FAH ARNT2 BLM ADAMTS8 KCNA1 LOXHD1 AKAP3 CHST13 HIBADH SKAP2 PTPRZ1 RASGRF2 PTPRT FRY SRGAP1 TMC2 ZFAND6 GDAP2 PHLDB2
Column: Table1.DOCX-6-Large_White_5
Caption: Click here for additional data file

Genes (8): EML1 NECTIN1 ADAMTS16 REV1 HK1 POC1B RASGEF1B TMPRSS15
Column: Table1.DOCX-7-Duroc_5
Caption: Click here for additional data file

Genes (27): COL11A1 TSPAN5 SLCO2A1 GATB CTNNA3 SEZ6L MDH1B TRIB2 ST18 SEMA4F GABBR2 NTNG1 EP300 FGF1 PHACTR3 PREX1 UNC13C RGS8 FBXO10 MACROD2 NPNT BRWD1 PARD3B TAFA2 DTNBP1 BABAM2 VSIG10
Column: Table1.DOCX-10-Meishan_5
Caption: Click here for additional data file

Genes (5): ARL15 CPVL PADI2 DLGAP2 IMMP2L
Column: Table1.DOCX-12-Gene
Caption: Click here for additional data file

Paper: PMC9639768
